Paper: PMC4851346
Gene lists read by software from the paper's tables and supplementary files (Rummagene). Names were converted to human gene symbols, whatever the organism studied; row order is not kept.

Column: v1.xml-TABLE_II-Unnamed_1
Genes (22): GAD2, GABRA5, GABRB3, GLS, GABRB1, GABBR2, GLUL, GABARAPL1, GABRA1, SLC1A3, GABRD, GRM3, GRIN2A, GRIK1, GAD1, GABRG1, GRIA4, SLC1A2, GRIA1, GABRG2, GABRA4, GRIA2

Column: v1.xml-TABLE_III-Unnamed_0; v1.xml-TABLE_V-Gene
Genes (15): GLS, SLC1A2, GABRA5, GABRG1, SLC6A1, GRIN2A, GABRA4, GABRD, GABBR2, SLC1A3, GRIK1, GAD2, GABRB3, GRIA2, GABRG2

Column: v1.xml-TABLE_IV-Unnamed_0
Genes (5): GABRB1, SLC1A2, GLUL, GABRG2, GABRB3
